Paper: PMC11891225
Source: Rummagene, which extracts columns of genes from supplementary tables. Genes are given as human symbols even where the study used another organism, and not in the table's order.

Column: fphar-16-1536375.nxml-TABLE_1-Gene_name
Genes (10): ACSL4, DHODH, FTH1, GAPDH, GPX4, HMOX1, SAT1, SLC7A11, STEAP3, TFRC
